Paper: PMC13792457
Gene lists read by software from the paper's tables and supplementary files (Rummagene). Names were converted to human gene symbols, whatever the organism studied; row order is not kept.

Column: v1.xml-TABLE_1-Reported_predicted_target_s
Genes (10): BTG2, DNMT1, DNMT3A, GPD1L, SFRP4, SMAD5, SMAD6, SMAD7, TGFBR1, YAP1
